Gene lists read by software from the paper's tables and supplementary files (Rummagene). Names were converted to human gene symbols, whatever the organism studied; row order is not kept.

Genes (1239): A1BG, A1CF, A2ML1, ABAT, ABCA13, ABCA5, ABCB4, ABCC8, ABHD15, ABLIM2, ABTB3, ACER1, ACMSD, ACSL6, ACTC1, ACTL6B, ACTL8, ADAM29, ADAMDEC1, ADAMTS18, ADCY1, ADCY2, ADCY8, ADGRA1, ADGRB3, ADGRF3, ADGRG2, ADGRG5, ADGRL1, ADGRV1, ADRA1B, AFF3, AGBL4, AGT, AIRE, AK5, AKAIN1, AKAP6, ALDH3B2, ALK, ALOX12B, ALPP, AMDHD1, AMER2, AMER3, AMH, AMPH, ANGPTL3, ANGPTL5, ANKLE1, ANKRD1, ANKRD18B, ANKRD62, ANKRD7, ANKS1B, ANLN, ANO1, ANXA8, ANXA8L1, AP3B2, APBB1, APCDD1L, APLP1, APOA4, APOBEC4, APOH, AQP10, AQP4, ARFGEF3, ARG1, ARG2, ARHGEF26, ARL14EPL, ARNT2, ARVCF, ARX, ASB16, ASB4, ASCL1, ASCL5, ASIC3, ASPDH, ASPG, ASPNAT, ASTN1, ATCAY, ATOH8, ATP1A3, ATP1B2, ATP2A3, ATP2B2, ATP6V0A4, ATP6V0E2, ATP8A1, ATP8A2, ATRNL1, AVPR1B, AWAT2, AZU1, B3GAT1, B3GNT8, B4GALNT4, B4GAT1, BAIAP3, BCAM, BEX1, BEX2, BEX4, BMPER, BPIFA2, BPIFB2, BPIFB4, BRINP1, BRINP2, BRS3, BRSK1, BSN, BTBD17, BTLA, C10orf53, C11orf16, C16orf96, C19orf33, C19orf81, C1QL1, C1QL4, C1QTNF4, C21orf58, C22orf42, C2CD4A, C6orf118, C6orf15, C6orf58, C8B, C8G, C9orf153, CA10, CA12, CA8, CACNA1A, CACNA1B, CACNA1C, CACNA1G, CACNA1H, CACNA1I, CACNA2D2, CACNA2D3, CACNB2, CACNG1, CACNG2, CACNG8, CADPS, CALHM3, CALY, CAMK2B, CAMK2N2, CAND2, CAPSL, CARMIL3, CARTPT, CASKIN1, CASP14, CASTOR2, CATSPERD, CCDC13, CCDC158, CCDC175, CCDC181, CCDC183, CCDC184, CCDC190, CCDC33, CCDC38, CCDC62, CCDC87, CCKAR, CCL7, CCNA1, CCND2, CD200, CD99L2, CDA, CDH10, CDH22, CDH4, CDHR3, CDHR4, CDK5R2, CDKL2, CDO1, CEACAM19, CEACAM8, CELA3B, CELF3, CELF4, CELF5, CEP126, CEP15, CERS1, CERS3, CES4A, CFAP107, CFAP144, CFAP157, CFAP161, CFAP276, CFAP47, CFAP52, CFAP53, CFAP61, CFAP65, CFAP70, CFAP90, CFAP95, CFC1, CFC1B, CGB5, CGB7, CHD5, CHGA, CHGB, CHP2, CHRNA2, CHRNB2, CHST8, CIBAR2, CIMIP1, CIMIP2A, CIMIP6, CITED2, CKB, CLDN8, CLEC4G, CLEC4M, CLGN, CLIC3, CLIP3, CLSTN2, CLUL1, CMTM7, CNGA3, CNIH2, CNTN5, CNTNAP2, CNTNAP3, CNTNAP4, CNTNAP5, COL11A2, COL19A1, COL26A1, COL28A1, COL2A1, COL7A1, CPA5, CPE, CPEB1, CPLX1, CPLX2, CPNE4, CPO, CPS1, CPT1C, CRB1, CRCT1, CRH, CRHBP, CRIP3, CRMP1, CRYBA2, CRYGD, CRYM, CST4, CST6, CTAG2, CTNNA2, CTSV, CTXN2, CWH43, CXXC4, CXorf58, CYP1A1, CYP27C1, CYP2A13, CYP2C8, CYP46A1, DAB1, DAO, DCAF12L2, DCBLD2, DCHS2, DCT, DCX, DDC, DDX25, DEFA4, DEFA6, DHRS2, DIPK1B, DIRAS1, DIRAS2, DIRAS3, DISP3, DLG4, DLGAP1, DLGAP3, DMBX1, DMRTC1B, DNAH9, DNAI1, DNAI2, DNAJC6, DNER, DOCK3, DPF1, DPP4, DPP6, DPY19L2, DPYS, DPYSL4, DRC1, DRC2, DRD2, DSCAM, DSCAML1, DSG3, DSG4, DTNA, DUSP15, DUSP26, DYNC1I1, E2F7, EBF4, EDA, EDN3, EEF1A2, EFCAB8, EFNB3, EFR3B, EGF, EGR4, EID2B, ELANE, ELAPOR1, ELAVL3, ELAVL4, ELOVL4, EML5, EML6, ENAM, ENHO, ENPP2, ENTHD1, ENTPD8, EPHA5, EPO, EPX, ERAS, EREG, ERICH3, ERICH4, ERLN, ERO1B, EZHIP, F10, F2, F5, F7, FADS6, FAM117A, FAM131C, FAM135B, FAM163A, FAM163B, FAM167A, FAM170B, FAM171A2, FAM184A, FAM184B, FAM222A, FAM25A, FAM47E, FBLL1, FBN3, FBXL16, FBXO15, FCAMR, FEV, FFAR2, FFAR3, FGB, FGF12, FGF13, FGF14, FGF17, FGF19, FGF23, FGFBP3, FIMP1, FLG, FMN2, FOLR1, FOXB1, FOXP2, FRMPD1, FRRS1L, FSTL4, FTCD, FXYD6, FYB2, GABRA1, GABRB1, GABRB3, GABRG2, GABRQ, GAD1, GAD2, GADD45G, GAL, GALNT13, GALNT16, GALNTL6, GALR1, GARIN1B, GAS2L2, GAST, GBX1, GC, GCH1, GCK, GDAP1, GDAP1L1, GDF9, GDPD3, GHRHR, GIPR, GJB3, GJB5, GJB6, GJB7, GJD2, GKAP1, GKN2, GLDC, GLIPR1L2, GLRA3, GLT1D1, GLTPD2, GNAI1, GNAO1, GNAS, GNAZ, GNB3, GNG2, GNG4, GOLGA6L2, GP1BA, GPD1, GPER1, GPLD1, GPR119, GPR135, GPR142, GPR148, GPR150, GPR158, GPR162, GPR179, GPR42, GPR6, GPR61, GPR87, GPRASP1, GPRASP2, GPRIN1, GPX3, GRIA1, GRIA2, GRIA3, GRIK5, GRM1, GRM4, GRM7, GSTA2, GUCY2C, H1-2, H1-7, H2AC13, H2AC14, H2BC11, H2BC17, H3C10, H3C4, H4C8, HAL, HAO1, HAP1, HAPLN1, HAVCR1, HBM, HCN1, HCN2, HCN3, HCN4, HEMGN, HEPACAM2, HES2, HFM1, HLF, HMGCLL1, HPCA, HPX, HRH3, HS3ST4, HS6ST2, HS6ST3, HSD17B14, HSD3B2, HYDIN, ICA1L, IFITM10, IFNL1, IGF2BP3, IGFBPL1, IGFL1, IGSF1, IL13RA2, IL1R2, IL20, IL31RA, IL36RN, INA, INSL4, INSL5, INSM1, INSYN1, IQCN, IQSEC3, IRX1, IRX2, ISG15, ISL1, ISM2, ITGAD, ITGB6, ITIH1, JAKMIP1, JAKMIP2, JAKMIP3, JPH3, JPH4, KCNA1, KCNA4, KCNA5, KCNB1, KCNB2, KCNC1, KCNC2, KCNF1, KCNH2, KCNH3, KCNH4, KCNH5, KCNH6, KCNJ11, KCNJ3, KCNJ6, KCNK12, KCNK16, KCNK3, KCNMA1, KCNMB2, KCNN2, KCNN3, KCTD19, KEL, KHDRBS2, KIAA0319, KIAA0408, KIF12, KIF19, KIF1A, KIF5A, KIF5C, KIF6, KISS1, KISS1R, KL, KLHDC7B, KLHL38, KLK12, KLK2, KLK3, KLKB1, KNDC1, KRT14, KRT16, KRT17, KRT20, KRT3, KRT4, KRT40, KRT6A, KRT7, KRT76, KRT78, KRT9, KRTAP5-5, KSR2, KY, LBP, LCN12, LCN8, LDLRAD1, LGALS9B, LGI3, LHB, LHFPL1, LHFPL4, LHX9, LIN7B, LINGO2, LINGO4, LIPF, LIPJ, LIPK, LKAAEAR1, LMO1, LMX1B, LONRF2, LRP2BP, LRRC10B, LRRC23, LRRC24, LRRC37A3, LRRC4, LRRC4B, LRRC53, LRRC63, LRRC73, LRRC9, LRRD1, LRRIQ1, LRRN2, LRRN3, LRRTM1, LRRTM2, LRRTM4, LY6D, LY6G6C, LY6H, MAFB, MAGED4, MAGEE1, MAGEE2, MAGEL2, MAGI2, MAJIN, MAL, MAMLD1, MANSC4, MAP2, MAP3K15, MAP6, MAP7D2, MAPK10, MAPK12, MAPK4, MAPK8IP1, MAPK8IP2, MAPT, MAST1, MCF2L2, MCOLN3, MDH1B, MEP1B, MET, MGARP, MGAT4C, MLC1, MLXIPL, MMD2, MMP24, MMP28, MMP8, MMRN1, MOB1B, MOGAT2, MORN5, MPP2, MPPED1, MPPED2, MRAP2, MROH8, MROH9, MS4A8, MSH4, MSI1, MSTN, MT1G, MT3, MTCL3, MTMR7, MTNR1B, MTUS2, MUC16, MUC5B, MYH1, MYH2, MYH6, MYL2, MYL7, MYO18B, MYO3A, MYO3B, MYT1, MYT1L, NACAD, NALF2, NANOS1, NAP1L2, NAP1L3, NAP1L5, NAPB, NAT16, NBEA, NCAM1, NCBP2L, NDRG4, NECAB2, NEFL, NEFM, NELL2, NEURL1, NEUROD1, NEUROD2, NEXMIF, NFASC, NIM1K, NKAIN1, NKAIN4, NKPD1, NKX2-1, NKX2-2, NKX6-1, NKX6-2, NLGN4X, NLRP1, NME5, NOG, NOL4, NOVA1, NOVA2, NOXRED1, NPAS4, NPY2R, NR0B1, NRCAM, NRG1, NRG2, NRSN1, NRSN2, NRXN1, NRXN3, NSG1, NSG2, NT5DC3, NTMT2, NUPR2, NUTM2B, NXF2B, NXPH4, NYAP1, OASL, OBP2B, ODAD3, ODAD4, OGDHL, OR10AD1, OR13A1, OR1J4, OR2B6, OR2C1, OSBPL6, OTOGL, OXGR1, P2RX6, PABPC1L2A, PACRG, PACSIN1, PAK3, PAK6, PAQR9, PARM1, PAX6, PCBP3, PCDH10, PCDH11X, PCDHA1, PCDHA2, PCDHA5, PCDHB1, PCDHB4, PCK1, PCLO, PCP4, PCSK1N, PCSK2, PDIA2, PDK4, PDXP, PDZD2, PDZD4, PEG10, PEG3, PELI3, PEMT, PGA5, PGBD5, PHF21B, PHGR1, PILRB, PIP, PIPOX, PKP1, PLAAT1, PLAAT5, PLAT, PLD5, PNMA2, PNMA3, PNMA8A, PNMT, PODXL2, POPDC1, POPDC3, POTEI, POU3F4, POU6F2, PPFIA3, PPM1E, PPP1R1A, PPP1R3E, PPP1R3F, PPP1R42, PPP2R2B, PPP4R4, PRB1, PRB3, PRDM12, PRKCG, PRLR, PRODH, PRODH2, PROZ, PRR18, PRR29, PRRT3, PRSS3, PSD, PTGDR2, PTGES, PTGS2, PTPRN, PTPRN2, PTPRT, QDPR, QPCT, RAB26, RAB39A, RAB39B, RAB3A, RAB3B, RAB3C, RAB6C, RAB9B, RADX, RAP1GAP2, RAPGEF4, RASA4, RASA4B, RASD1, RASGRF1, RBM24, RCAN2, RDH12, REC8, REEP2, REM2, REP15, RET, RFPL2, RFX2, RFX6, RGS11, RGS4, RGS7, RGS9, RHCG, RHOV, RHOXF1, RIBC1, RIC3, RIIAD1, RIMBP2, RIMS2, RIPPLY2, RLBP1, RLN2, RND2, RNF157, RNF182, RNF223, RNFT2, ROS1, RPE65, RPH3AL, RPL3L, RPRM, RPRML, RPS6KA6, RPS6KL1, RPTN, RSPH10B, RSPH9, RTBDN, RTL5, RTL9, RTN1, RTN4RL1, RUNDC3A, RUNDC3B, RXRG, S100A2, S100Z, SAA2, SACK1A, SALL2, SAMD15, SAXO2, SBK2, SCAMP5, SCEL, SCG2, SCG3, SCG5, SCGB2A1, SCGN, SCML2, SCML4, SCN2A, SCN3A, SCN3B, SCNN1B, SCRT2, SDK1, SEC11C, SEC14L5, SEPTIN5, SERP2, SERPINA1, SERPINA10, SERPINA11, SERPINA6, SERPINA9, SERPINC1, SERPIND1, SERPINF2, SERPINI1, SERTM1, SEZ6, SEZ6L, SEZ6L2, SFRP1, SFTPB, SFTPC, SGSM1, SH3GL2, SH3GL3, SHANK1, SHISA7, SHISA8, SLAMF9, SLC10A2, SLC10A4, SLC12A1, SLC12A5, SLC16A11, SLC16A12, SLC1A6, SLC22A16, SLC22A17, SLC24A5, SLC25A27, SLC25A47, SLC25A52, SLC25A53, SLC26A11, SLC29A4, SLC30A2, SLC32A1, SLC35D3, SLC35F3, SLC35F4, SLC38A4, SLC38A5, SLC38A8, SLC45A2, SLC46A1, SLC4A10, SLC4A8, SLC5A8, SLC6A11, SLC6A13, SLC6A16, SLC6A17, SLC6A4, SLC7A14, SLC7A8, SLC8A1, SLC8A2, SLC8A3, SLCO1B3, SLCO5A1, SLIT1, SLITRK1, SLITRK2, SLURP1, SMOC1, SNAP25, SNAP91, SNCA, SNCB, SNPH, SNTG1, SORCS1, SOWAHA, SPACA3, SPAG6, SPAG8, SPATA4, SPDEF, SPEF1, SPEG, SPIC, SPINK2, SPINK7, SPINK9, SPOCK3, SPTB, SPTBN4, SRCIN1, SRRM3, SRRM4, SRSF12, SSTR1, SSTR2, SSTR3, ST18, ST6GALNAC5, ST8SIA3, ST8SIA5, STAB2, STARD6, STC2, STMN3, STMN4, STPG3, STPG4, STXBP1, STXBP5L, SUCNR1, SULT2B1, SULT4A1, SUSD4, SV2A, SVOP, SYN1, SYNGR3, SYNGR4, SYP, SYT14, SYT3, SYT4, SYT5, SYT7, SYT8, SYT9, TACR1, TAFA1, TAFA4, TAGLN3, TAT, TCEAL2, TCEAL5, TCEAL6, TCF24, TCP11X2, TDRD9, TDRP, TEKT2, TEKT4, TENM1, TENM2, TEX38, TGM2, TGM4, TGM5, TLCD3B, TM4SF20, TMCC2, TMEM121B, TMEM130, TMEM132D, TMEM132E, TMEM145, TMEM151A, TMEM151B, TMEM178B, TMEM179, TMEM196, TMEM213, TMEM40, TMEM59L, TMEM61, TMEM63C, TMEM74, TMEM74B, TMEM86B, TMEM89, TMEM97, TMIE, TMOD1, TMPRSS11E, TMPRSS15, TMPRSS6, TNNI3K, TNNT1, TNR, TOGARAM2, TP53I13, TP53TG3D, TPH1, TPH2, TPPP, TRHDE, TRIM46, TRIM67, TRIM71, TRIM9, TRIML2, TRO, TRPC7, TRPM6, TSGA13, TSHB, TSHR, TSPAN19, TSPAN33, TSPAN7, TSPEAR, TSPOAP1, TSPYL2, TTC23L, TTC29, TTC36, TTLL6, TTLL9, TTR, TTYH1, TUBA3E, TUBAL3, TUBB1, TUSC3, UBE2QL1, UCHL1, UCN3, UGT2B11, UGT2B28, UGT2B4, UGT2B7, UNC13A, UNC5D, UNC79, UNC80, UPB1, UPK2, UPP2, USH2A, USP27X, VGF, VGLL1, VIPR1, VTN, VWA5B1, VWA5B2, VWA7, VWC2L, VWDE, WDR17, WDR87, WFIKKN1, WNK3, WNK4, WNT11, WNT3A, WNT4, WNT7A, WSCD1, XKR4, XKR7, YIPF7, ZAN, ZBBX, ZBED2, ZBTB8B, ZCCHC18, ZDHHC11B, ZDHHC22, ZFHX2, ZFR2, ZGLP1, ZIM2, ZMAT1, ZNF114, ZNF157, ZNF467, ZNF483, ZNF491, ZNF497, ZNF536, ZNF540, ZNF667, ZNF831, ZNF835, ZP1, ZPLD1, ZSCAN1, ZSCAN18, ZSWIM2
Column: Data_Sheet_3.CSV--id
Caption: identified. For miRNA, we identified 107 up-regulated and 44 down-regulated genes, while for mRNA, **3**  Click here for additional data file

Paper: PMC9669652
